Paper: PMC7529849
Gene lists read by software from the paper's tables and supplementary files (Rummagene). Names were converted to human gene symbols, whatever the organism studied; row order is not kept.

Column: NIHMS1601273-supplement-1601273_Supp_Tab1-5.xlsx-Table1-KeGG_peptide_data-Unnamed_3
Caption: well as proteins quantitated in WCP, were reproducible across timepoints (Extended Data Fig. 2b,c; **Supplementary Table 1**)  Supplementary Table 1: Complete Di-glycine remnant and whole cell proteomics data. Normalized and log2 transformed proteomics data for K-ɛ-GG peptide based quantification (tab 1), transformation to K-e-GG protein based quantification (tab 2), and whole cell proteome quantification. Data were generated from three biologically independent experiments. Fold changes were calculated in log2 and p-values were calculated using unpaired, two-sided Student’s t-tests.Supplementary Table 2: Di-glycine remnant and whole cell proteomics data for predicted E1B55K/E4orf6 substrates. Normalized and log2 transformed proteomics data for K-ɛ-GG protein based (tab 1) and peptide based (tab 2) quantifications for predicted E1B55K/E4orf6 substrates. Data were generated from three biologically independent experiments. Significance tests for whole cell proteome abundance changes are calculated using unpaired, two-sided Student’s t-tests. K-ɛ-GG abundance changes are normalized to whole cell proteome abundance changes and significance is calculated by one-sided Student’s t-tests with a null hypothesis of 0 fold change.Supplementary Table 3: Reactome network protein-protein interactome analysis results. Reactome FI network analysis results of the proteins that exhibited increased protein-based ubiquitination (n=120). Reactome FI clustering algorithm was used to divide the interactome into modules (tab 1). Reactome FI was used to perform Gene Ontology and Pathway enrichment analysis. The Gene Ontology “Molecular Functions” is included for modules (tab 2) and the entire network (tab 5). The Gene Ontology “Biological Processes” is included for modules (tab3) and the entire network (tab 6). The Reactome Pathway analysis is included for modules (tab 4) and the entire network (tab 7). Data were generated from three biologically independent experiments.Supplementary Table 4: SILAC ratios for chymotryptic and tryptic peptides from targeted hnRNP-C RBR-ID analysis. Heavy/light ratios indicate the proportion of peptides cross-linked to RNA upon UV treatment. Data represent 3 biological replicates and 2 technical replicates (n=6) per digestion condition. Chymotryptic (tab 1) and tryptic (tab 2)data were processed independently in Proteome Discoverer v2.3. Results were filtered to exclude peptides with any missing values across replicates.Supplementary Table 5: hnRNP-C interactome derived from RBR-ID data. The non-crosslinked sample from the hnRNP-C RBR-ID is used to generate the hnRNP-C interactome. Normalized, log2 transformed data quantification for proteins identified in association with hnRNP-C. Data were generated from 3 biological replicates and 2 technical replicates (n=6) per digestion condition. Fold changes were calculated in log2 and p-values were calculated using unpaired, two-sided Student’s t-tests
Genes (1107): AAMP AAR2 ABCB6 ABCC1 ABCC3 ABCC4 ABCC5 ABCD3 ABCE1 ABCF2 ABCG1 ABHD3 ACBD3 ACBD5 ACKR3 ACLY ACSL3 ACSL4 ACTB ACTBL2 ACTG1 ACTR2 ACTR3 ACVR2A ADAM10 ADAM15 ADAM9 ADAT1 ADCY3 ADCY6 ADCY9 ADGRG1 ADRM1 AHCY AHNAK AIMP1 AKR1B1 AKR1C2 ALCAM ALDH3B1 ALDH9A1 ALDOA ALG5 AMBRA1 ANAPC2 ANKFY1 ANKRD13A ANO6 ANP32A ANP32E ANTXR1 ANTXR2 ANXA1 ANXA2 ANXA6 AP1M1 AP2B1 AP2M1 AP2S1 APP AQP3 ARCN1 ARFGAP1 ARHGEF1 ARIH1 ARIH2 ARL15 ARL2 ARL6IP1 ARL6IP5 ARL8A ARL8B ARPC3 ARPC5 ASCC3 ASMTL ASNS ASPH ASXL1 ASXL2 ATG9A ATIC ATL2 ATL3 ATP13A1 ATP13A3 ATP1A1 ATP2B1 ATP2B4 ATP2C1 ATP6V0A2 ATP6V0D1 ATP6V1A ATP6V1H ATP9A ATXN10 ATXN3 AUP1 AXL AZIN1 BABAM1 BABAM2 BAG1 BAG2 BAG6 BASP1 BCAP29 BCAP31 BCOR BIRC2 BIRC6 BRAP BRCC3 BRI3BP BTN2A1 BUB3 BUD23 BZW1 C5orf15 CA12 CA9 CADM1 CALCOCO2 CALU CAND1 CANX CAPN15 CAPZB CASK CAV1 CAVIN1 CAVIN3 CBFA2T3 CBX1 CBX3 CBX5 CCAR2 CCDC50 CCND1 CCT2 CCT3 CCT5 CCT6A CCT7 CCT8 CD151 CD276 CD320 CD44 CD46 CD47 CD59 CD83 CDC20 CDC42 CDC42EP1 CDC50A CDC73 CDCA7L CDH2 CDIP1 CDIPT CDK1 CDK5RAP1 CDK5RAP3 CDK6 CEBPB CEBPZOS CENPF CEP131 CERK CHD4 CHIC1 CHIC2 CKB CLCC1 CLDN1 CLIC4 CLINT1 CLPTM1 CLPTM1L CLTC CLU CLUH CMIP CMKLR2 CNN2 CNN3 CNNM3 CNNM4 CNP CNTLN COL25A1 COPA COPG1 COPS2 COPS3 COPS6 COPZ1 COX7A2 CPD CPNE1 CPNE3 CPXCR1 CRIM1 CS CSDE1 CSE1L CSNK1A1 CSTF2 CT83 CTDSP1 CTDSP2 CTNNB1 CTNND1 CTPS1 CTXN1 CUEDC1 CUL1 CUL2 CUL3 CUL4A CUL5 CUL9 CXADR CXCR4 CYB5A CYFIP1 CYP1B1 CYP51A1 CYRIB DAG1 DCAF7 DCK DCUN1D1 DDB1 DDI2 DDIT4 DDX24 DDX5 DHCR24 DHRS3 DHX9 DIABLO DMD DNAJA1 DNAJC13 DPM1 DRG1 DSG2 DSTN DUSP1 DYNC1H1 DYNC1I2 EBNA1BP2 EDF1 EEF1D EEF1G EEF2 EEF2K EGFR EHMT1 EID1 EIF2S3 EIF3A EIF3B EIF3D EIF3I EIF3L EIF4A1 EIF4G1 ELOB EMB EMC7 EMD EML3 ENO1 EP400 EPB41L2 EPB41L4A EPHA2 EPHA7 EPHB4 EPHX1 EPN1 EPPK1 EPS15 EPS15L1 ERH ESYT1 ETNK1 EWSR1 EZR F2R FADS1 FADS2 FAF1 FAF2 FAM234A FANCD2 FANCI FAS FASN FBXO32 FBXO38 FDFT1 FDPS FKBP8 FLOT2 FLVCR1 FOCAD FUNDC1 FUNDC2 FURIN FYCO1 FYN FZD1 FZR1 GABARAP GAPDH GBP1 GBP2 GCN1 GDAP2 GGCX GHITM GINM1 GJA1 GLYR1 GMPS GNA11 GNA13 GNAI1 GNAI2 GNAI3 GNAQ GNAS GNB1 GNG12 GOLGA7 GOLT1B GOSR1 GPI GPM6A GPRC5A GPS1 GRB2 GRSF1 GTF2I GTF3C1 GTF3C3 H1-1 H1-10 H1-2 H1-4 H1-5 H2AC21 H2AX H2AZ1 H3-3A H4C1 HACD2 HADHA HAT1 HAX1 HBS1L HDAC1 HDAC2 HDGF HECTD1 HEG1 HERC1 HGS HIVEP1 HIVEP3 HK2 HLA-A HLA-C HLTF HM13 HMGB2 HMGN2 HMGN5 HMOX2 HNRNPA1 HNRNPA2B1 HNRNPAB HNRNPC HNRNPDL HNRNPF HNRNPK HNRNPM HNRNPR HNRNPU HNRNPUL1 HSD17B12 HSP90AA1 HSP90AB1 HSPA5 HSPA8 HSPB1 HSPD1 HTATIP2 HTRA2 HUWE1 IER2 IFNGR1 IGF2BP3 IGSF3 IKBKG IL13RA1 IL32 ILF2 ILF3 ILRUN IMPDH1 IMPDH2 INTS7 IPO5 IQGAP1 IREB2 IST1 ITCH ITGA11 ITGA3 ITGA5 ITGA6 ITGB1 ITGB4 ITGB5 ITGB8 ITM2B ITM2C ITPR1 ITPRID2 ITPRIP JAG1 JAK1 JOSD1 JPT1 KBTBD4 KCMF1 KCNK1 KCTD10 KCTD9 KHNYN KIAA0319L KIDINS220 KIF23 KIRREL1 KITLG KPNA2 KRT18 LAGE3 LAMTOR1 LANCL1 LAPTM4A LDHA LDHB LEO1 LGALS8 LMBRD1 LMBRD2 LMNA LMNB1 LPL LRP1 LRP8 LRSAM1 LSS LTBR MACROH2A1 MAGEA6 MAGED2 MAP1B MAP4 MATR3 MCAM MCL1 MCM2 MCM3 MCM5 MCM6 MCM7 MDFIC MET MFSD1 MGA MGST1 MIB1 MINDY2 MIOS MKLN1 MLLT11 MORC3 MORF4L1 MOV10 MPZL1 MRE11 MRPL50 MSMO1 MSN MTDH MTX1 MYC MYH9 MYL6 MYO1B MYO1C MYO6 MYOF MYSM1 NAA15 NAA50 NACA NAP1L1 NAPEPLD NASP NCAPG NCR3LG1 NDFIP1 NDFIP2 NDUFA10 NDUFA12 NDUFA8 NDUFA9 NDUFAF2 NDUFB6 NDUFS3 NEDD4 NEDD4L NEDD8 NGLY1 NHERF1 NIBAN2 NLRC4 NME1 NOC2L NOLC1 NONO NOTCH1 NOTCH2 NOTCH3 NPDC1 NPLOC4 NPM1 NPR3 NQO1 NR3C1 NRAS NRSN2 NSFL1C NSUN2 NUCLEOLIN NUDC NUDT21 NUP107 NUP155 NUP160 NUP188 NUP205 NUP37 NUP85 NUP93 OCRL OGT OLA1 ORAI2 OSMR OTUB1 OTUD5 OTUD7B OTULIN P2RX5 P4HB PABPC1 PABPC4 PABPN1 PACSIN3 PAICS PAPSS1 PBRM1 PCBP1 PCDH7 PCDHAC2 PCM1 PCNA PDCD6IP PDE3A PDGFRB PDLIM7 PEG10 PES1 PEX19 PFN1 PGAM5 PGD PGK1 PHGDH PI4K2A PI4K2B PI4KA PICALM PIEZO1 PIEZO2 PIP5K1A PIP5K1C PKM PKN2 PKP4 PLA2G4A PLAA PLCXD1 PLD1 PLD2 PLEC PLPP3 PLS3 PLXDC2 PLXNB2 PML PMM1 PNP PODXL PODXL2 POLA2 POLD2 POLR2B POLR2G PPIB PPIL4 PPL PPM1B PPM1G PPP2CA PPP2CB PPP2R1A PPP4C PRDX1 PRDX2 PREB PRKAA1 PRKCD PRKDC PRMT1 PRMT5 PRPF8 PSEN1 PSIP1 PSMA1 PSMA2 PSMA3 PSMA4 PSMA5 PSMA6 PSMA7 PSMB1 PSMB2 PSMB3 PSMB4 PSMB5 PSMB7 PSMC1 PSMC2 PSMC3 PSMC5 PSMC6 PSMD1 PSMD13 PSMD14 PSMD2 PSMD3 PSMD4 PSMD5 PSMD7 PSMD8 PSME3 PSMG3 PTBP1 PTGES3 PTMA PTMS PTOV1 PTP4A1 PTPRF PTPRJ PTRH2 PTTG1IP PUF60 PYGL RAB11B RAB14 RAB1A RAB21 RAB23 RAB2A RAB32 RAB3GAP2 RAB5C RAB7A RABEP2 RABGEF1 RABGGTB RAC1 RACGAP1 RACK1 RAD1 RAD18 RAD23A RAD23B RAD50 RALY RAN RANBP2 RARS1 RASA3 RBBP4 RBBP7 RBCK1 RBM6 RBMX RCC2 RCN1 RCN2 RDH11 RDX RECQL REEP3 REEP4 REEP5 RELL1 RGS19 RHBDF1 RHOA RHOB RHOBTB3 RHOC RICTOR RIN1 RMDN3 RNF114 RNF149 RNF167 RNF168 RNF19A RNF5 RNMT ROBO1 ROR2 RP2 RPA1 RPL10 RPL11 RPL12 RPL13A RPL15 RPL17 RPL18 RPL18A RPL19 RPL22 RPL23 RPL23A RPL24 RPL26 RPL27 RPL3 RPL30 RPL35 RPL35A RPL4 RPL6 RPL7A RPL9 RPLP0 RPLP2 RPN1 RPN2 RPS10 RPS11 RPS12 RPS15 RPS15A RPS16 RPS17 RPS18 RPS2 RPS20 RPS24 RPS25 RPS26 RPS27 RPS27A RPS3 RPS3A RPS4X RPS6 RPS7 RPS8 RPS9 RPSA RRAS2 RRM1 RRM2 RTN3 RTN4 RUFY1 S100A10 S100A11 S100A6 S1PR3 SAAL1 SAMHD1 SAP18 SAR1A SBDS SCAMP1 SCAMP2 SCAMP3 SCAMP4 SCD SCRIB SDC1 SDC2 SDC4 SDHA SEC16A SEC22B SECTM1 SERBP1 SERPINH1 SET SF3B2 SF3B3 SF3B6 SFN SFT2D2 SGMS2 SGTA SH3BP4 SH3PXD2A SHARPIN SIRPA SKIC3 SKP1 SLC12A2 SLC12A4 SLC12A7 SLC16A1 SLC16A3 SLC16A5 SLC16A7 SLC18B1 SLC19A1 SLC1A4 SLC1A5 SLC20A1 SLC20A2 SLC22A5 SLC25A5 SLC26A2 SLC26A6 SLC27A2 SLC29A1 SLC2A1 SLC35C1 SLC35F5 SLC38A1 SLC38A12 SLC38A2 SLC38A5 SLC39A10 SLC39A14 SLC39A6 SLC39A7 SLC3A2 SLC43A2 SLC43A3 SLC44A1 SLC46A1 SLC4A2 SLC4A7 SLC5A3 SLC5A6 SLC6A6 SLC7A1 SLC7A11 SLC7A2 SLC7A5 SLCO2A1 SLCO4A1 SMAGP SMC1A SMC3 SMPD4 SMU1 SNAP23 SND1 SPART SPCS1 SPG21 SPRTN SPTLC1 SQLE SQSTM1 SRP72 SRPRB SRSF1 SRSF3 SRSF7 SSB SSRP1 STAM STAM2 STARD3NL STEAP3 STEAP4 STK11IP STT3B STX12 STX3 STX8 STXBP3 SUMO1 SUMO2 SUMO3 SYAP1 SYNCRIP SYT12 TACSTD2 TADA1 TANK TAP1 TAP2 TARDBP TARS1 TBC1D15 TBCA TCAF1 TCEAL4 TCEAL9 TCIRG1 TCP1 TDP2 TECR TEK TFAM TFRC TGFBR1 THEM6 THTPA TIMM8A TIMM8B TKT TM7SF3 TMBIM6 TMED9 TMEM106B TMEM132A TMEM165 TMEM176A TMEM176B TMEM184B TMEM184C TMEM248 TMEM45A TMEM59 TMEM87A TMPO TMSB4X TMUB1 TMX1 TMX2 TMX3 TNFAIP1 TNFAIP2 TNFRSF10A TNFRSF9 TNS4 TOM1 TOM1L1 TOM1L2 TOMM22 TOPORS TPD52 TPD52L2 TPM1 TPM2 TPM3 TPM4 TPR TPT1 TRAF2 TRAF3 TRAFD1 TRAPPC3 TRIM28 TRIM32 TRIM44 TRIP13 TRPC4AP TSG101 TSN TSPYL1 TSPYL2 TTYH3 TUBA1C TUBA4A TUBB TUBB4A TUBB4B TUBB6 TXNDC17 TXNIP TXNL1 TXNRD1 UBA1 UBA3 UBA6 UBAC1 UBAP1 UBAP2 UBAP2L UBE2K UBE2N UBE2T UBE3A UBE4B UBFD1 UBIAD1 UBL7 UBQLN1 UBR1 UBR2 UBR4 UBR5 UBXN1 UBXN7 UCHL5 UCK2 UFD1 UHRF1 UMAD1 UPF2 USO1 USP11 USP13 USP14 USP16 USP20 USP22 USP24 USP25 USP3 USP36 USP4 USP5 USP7 USP9X UTP15 UTP18 UTP3 VAMP4 VAMP7 VAMP8 VANGL1 VARS1 VASN VAT1 VCP VIM VMA21 VPS26A VPS35 VPS45 VPS52 VTI1A VTI1B WRNIP1 WWP1 XIAP XPC XPO1 XPR1 XRCC4 XRCC5 XRCC6 YARS1 YBX1 YBX3 YWHAB YWHAE YWHAG YWHAQ YWHAZ ZDHHC20 ZFTRAF1 ZFYVE16 ZFYVE28 ZMPSTE24 ZMYM3 ZNF451 ZNHIT6 ZNRD2 ZPR1 ZWINT ZZEF1

Column: NIHMS1601273-supplement-1601273_Supp_Tab1-5.xlsx-Table1-KeGG_protein_data-Unnamed_2
Genes (870): ABCB6 ABCC1 ABCC3 ABCC4 ABCC5 ABCD3 ABCE1 ABCF2 ABHD3 ACBD3 ACBD5 ACKR3 ACLY ACSL3 ACSL4 ACTBL2 ACTG1 ACTR3 ADAM15 ADAM9 ADCY9 ADGRG1 ADRM1 AHCY AHNAK AIMP1 AKR1B1 AKR1C2 ALCAM ALDH3B1 ALDH9A1 ALDOA AMBRA1 ANAPC2 ANKFY1 ANKRD13A ANO6 ANP32A ANP32E ANTXR1 ANTXR2 ANXA1 ANXA6 AP1M1 AP2M1 AP2S1 APP AQP3 ARCN1 ARHGEF1 ARIH1 ARIH2 ARL15 ARL2 ARL6IP1 ARL6IP5 ARL8A ARL8B ARPC3 ARPC5 ASCC3 ASMTL ASNS ASPH ASXL2 ATG9A ATIC ATL3 ATP13A1 ATP13A3 ATP1A1 ATP2B1 ATP2B4 ATP2C1 ATP6V0A2 ATP6V0D1 ATP6V1H ATP9A ATXN10 ATXN3 AUP1 AXL BABAM1 BABAM2 BAG2 BASP1 BCAP31 BCOR BIRC2 BIRC6 BRAP BRCC3 BRI3BP BTN2A1 BUB3 C5orf15 CA12 CADM1 CALU CAND1 CANX CAPZB CASK CAV1 CAVIN1 CAVIN3 CBFA2T3 CBX1 CBX3 CBX5 CCAR2 CCDC50 CCND1 CCT2 CCT3 CCT5 CCT6A CCT7 CCT8 CD151 CD276 CD320 CD44 CD46 CD47 CD59 CD83 CDC20 CDC50A CDCA7L CDH2 CDK1 CDK5RAP3 CDK6 CEBPZOS CERK CHD4 CHIC1 CHIC2 CLCC1 CLDN1 CLIC4 CLPTM1 CLPTM1L CLTC CLU CLUH CMIP CNNM3 CNNM4 CNP CNTLN COL25A1 COPA COPG1 COPS3 COPS6 COPZ1 COX7A2 CPNE1 CPNE3 CRIM1 CS CSDE1 CSE1L CSNK1A1 CSTF2 CT83 CTDSP2 CTNNB1 CTNND1 CTXN1 CUEDC1 CUL1 CUL2 CUL3 CUL4A CUL5 CUL9 CXADR CXCR4 CYB5A CYP51A1 CYRIB DAG1 DCAF7 DCK DCUN1D1 DDB1 DDI2 DDIT4 DDX24 DDX5 DHCR24 DHRS3 DHX9 DNAJA1 DPM1 DSTN DUSP1 DYNC1H1 DYNC1I2 EEF1D EEF2 EGFR EHMT1 EIF2S3 EIF3A EIF3B EIF3I EIF4A1 EIF4G1 EMD EML3 ENO1 EPB41L4A EPHA2 EPHA7 EPHB4 EPHX1 EPN1 EPPK1 EPS15 EPS15L1 ERH ESYT1 EWSR1 EZR F2R FADS1 FADS2 FAF1 FAF2 FAM234A FANCD2 FANCI FAS FASN FBXO32 FDFT1 FLOT2 FLVCR1 FUNDC1 FUNDC2 FURIN FYCO1 FZD1 FZR1 GABARAP GAPDH GBP1 GBP2 GDAP2 GHITM GINM1 GJA1 GLYR1 GMPS GNA11 GNA13 GNAI1 GNAI3 GNAQ GNAS GNG12 GOLGA7 GPI GPM6A GPRC5A GRSF1 GTF2I GTF3C3 H1-1 H1-10 H1-2 H1-4 H1-5 H2AC21 H2AX H3-3A H4C1 HAT1 HAX1 HBS1L HDAC1 HDAC2 HECTD1 HEG1 HGS HIVEP3 HK2 HLA-A HLA-C HLTF HM13 HMGN2 HMGN5 HMOX2 HNRNPA1 HNRNPA2B1 HNRNPAB HNRNPC HNRNPF HNRNPK HNRNPM HNRNPR HNRNPU HNRNPUL1 HSP90AB1 HSPB1 HSPD1 HTATIP2 HUWE1 IER2 IFNGR1 IGF2BP3 IGSF3 IKBKG ILF2 ILF3 ILRUN IMPDH1 IMPDH2 INTS7 IQGAP1 IREB2 IST1 ITCH ITGA11 ITGA3 ITGA5 ITGA6 ITGB1 ITGB4 ITGB5 ITGB8 ITM2B ITM2C JAG1 JAK1 JOSD1 JPT1 KCNK1 KCTD10 KCTD9 KHNYN KIAA0319L KIF23 KIRREL1 KITLG KPNA2 KRT18 LAGE3 LAMTOR1 LANCL1 LAPTM4A LDHA LDHB LEO1 LGALS8 LMBRD2 LMNA LMNB1 LRP1 LRP8 LRSAM1 LSS MACROH2A1 MAGEA6 MAGED2 MAP1B MAP4 MCAM MCL1 MCM2 MCM3 MCM5 MCM6 MCM7 MDFIC MET MFSD1 MGST1 MINDY2 MIOS MKLN1 MLLT11 MORC3 MORF4L1 MPZL1 MRE11 MRPL50 MSN MTX1 MYC MYH9 MYL6 MYO1B MYOF MYSM1 NAA15 NAA50 NAP1L1 NAPEPLD NASP NCAPG NCR3LG1 NDFIP1 NDFIP2 NDUFA10 NDUFA12 NDUFA9 NDUFB6 NEDD4L NEDD8 NGLY1 NIBAN2 NOC2L NONO NOTCH2 NOTCH3 NPDC1 NPLOC4 NPM1 NPR3 NQO1 NR3C1 NRAS NRSN2 NSFL1C NSUN2 NUCLEOLIN NUDC NUDT21 NUP107 NUP155 NUP160 NUP188 NUP37 NUP85 OCRL OGT OLA1 OTUB1 OTUD5 OTUD7B OTULIN P4HB PABPC4 PABPN1 PACSIN3 PAPSS1 PBRM1 PCDH7 PCDHAC2 PCM1 PCNA PDCD6IP PDE3A PDGFRB PEG10 PES1 PFN1 PGD PI4K2A PI4KA PICALM PIEZO1 PIEZO2 PIP5K1A PIP5K1C PKM PLA2G4A PLAA PLCXD1 PLD1 PLD2 PLEC PLPP3 PLS3 PLXDC2 PLXNB2 PML PNP PODXL PODXL2 POLA2 POLR2G PPIB PPIL4 PPL PPM1B PPM1G PPP2CA PPP4C PRDX1 PRDX2 PRKCD PRKDC PRMT1 PRMT5 PRPF8 PSEN1 PSMA1 PSMA2 PSMA3 PSMA4 PSMA5 PSMA7 PSMB2 PSMB3 PSMB4 PSMB5 PSMB7 PSMC1 PSMC2 PSMC3 PSMC5 PSMC6 PSMD1 PSMD13 PSMD2 PSMD3 PSMD4 PSMD5 PSMD7 PSMD8 PSME3 PSMG3 PTGES3 PTMA PTMS PTPRF PTPRJ PTRH2 PTTG1IP PUF60 RAB11B RAB14 RAB21 RAB23 RAB5C RAB7A RABGEF1 RAC1 RACGAP1 RACK1 RAD1 RAD18 RAD23A RAD23B RAD50 RALY RAN RARS1 RASA3 RBBP4 RBBP7 RBCK1 RCN1 RCN2 RDX RECQL REEP3 REEP4 REEP5 RELL1 RHBDF1 RHOA RHOB RHOBTB3 RICTOR RNF167 RNF19A RNF5 RNMT ROBO1 ROR2 RP2 RPA1 RPL11 RPL12 RPL15 RPL17 RPL18 RPL18A RPL22 RPL23 RPL23A RPL24 RPL26 RPL3 RPL30 RPL35A RPL4 RPL6 RPL7A RPL9 RPLP2 RPN2 RPS10 RPS11 RPS12 RPS15 RPS15A RPS16 RPS17 RPS18 RPS2 RPS20 RPS24 RPS25 RPS26 RPS27 RPS3 RPS3A RPS4X RPS7 RPS8 RPS9 RPSA RRAS2 RRM1 RRM2 RTN3 RTN4 RUFY1 S100A6 S1PR3 SAAL1 SAMHD1 SAR1A SBDS SCAMP1 SCAMP2 SCAMP3 SCAMP4 SCD SCRIB SDC2 SDHA SEC16A SEC22B SECTM1 SERBP1 SERPINH1 SF3B2 SF3B3 SF3B6 SFN SFT2D2 SGMS2 SGTA SH3BP4 SHARPIN SIRPA SKP1 SLC12A2 SLC12A4 SLC12A7 SLC16A1 SLC16A3 SLC16A7 SLC18B1 SLC19A1 SLC1A4 SLC1A5 SLC20A1 SLC20A2 SLC22A5 SLC29A1 SLC2A1 SLC38A1 SLC38A12 SLC38A2 SLC38A5 SLC39A10 SLC39A14 SLC39A6 SLC39A7 SLC3A2 SLC43A2 SLC43A3 SLC44A1 SLC46A1 SLC4A2 SLC5A3 SLC5A6 SLC6A6 SLC7A1 SLC7A11 SLC7A2 SLC7A5 SLCO4A1 SMAGP SMC1A SMC3 SMPD4 SMU1 SNAP23 SND1 SPART SPCS1 SPG21 SPRTN SPTLC1 SQLE SQSTM1 SRPRB SRSF1 SRSF3 SRSF7 SSB SSRP1 STAM STAM2 STARD3NL STEAP3 STK11IP STT3B STX12 STX3 STXBP3 SUMO1 SUMO2 SYAP1 SYNCRIP SYT12 TACSTD2 TANK TAP1 TAP2 TBC1D15 TBCA TCAF1 TCEAL4 TCIRG1 TCP1 TDP2 TECR TEK TFAM TFRC TGFBR1 THEM6 TIMM8A TIMM8B TKT TM7SF3 TMBIM6 TMED9 TMEM106B TMEM132A TMEM165 TMEM184B TMEM248 TMEM45A TMEM59 TMEM87A TMPO TMSB4X TMUB1 TMX1 TMX2 TMX3 TNFAIP1 TNFAIP2 TNFRSF10A TNS4 TOM1 TOM1L1 TOM1L2 TPM2 TPM4 TRAF2 TRAFD1 TRAPPC3 TRIM28 TRIP13 TRPC4AP TSG101 TSN TSPYL1 TSPYL2 TTYH3 TUBA1C TUBA4A TUBB TUBB4B TUBB6 TXNDC17 TXNIP TXNL1 TXNRD1 UBA1 UBA3 UBA6 UBAC1 UBAP1 UBAP2L UBE2K UBE2N UBE2T UBE3A UBE4B UBFD1 UBL7 UBQLN1 UBR2 UBR4 UBR5 UBXN1 UBXN7 UCHL5 UCK2 UFD1 UHRF1 UMAD1 USP13 USP16 USP20 USP22 USP24 USP25 USP3 USP36 USP4 USP5 USP7 USP9X UTP18 UTP3 VAMP4 VAMP7 VAMP8 VARS1 VASN VAT1 VCP VPS26A VPS35 VPS45 VPS52 VTI1A VTI1B WRNIP1 WWP1 XPC XPO1 XPR1 XRCC5 XRCC6 YARS1 YBX1 YWHAB YWHAE YWHAG YWHAQ YWHAZ ZDHHC20 ZFTRAF1 ZFYVE16 ZFYVE28 ZMPSTE24 ZMYM3 ZNF451 ZNHIT6 ZPR1 ZWINT ZZEF1

Column: NIHMS1601273-supplement-1601273_Supp_Tab1-5.xlsx-Table2-ProteinBasedData-Gene_names
Genes (113): ABCC5 ABCD3 ADCY9 ALCAM ANP32A ARIH2 ARL8A ASMTL ASNS ATP2B4 ATP2C1 BABAM1 CANX CASK CAVIN3 CDK6 CLCC1 CLPTM1 CNNM3 CPNE3 CS CSE1L CUL4A CUL5 CXADR CYP51A1 DNAJA1 DYNC1H1 EGFR EPHA2 EPHA7 EPHB4 EWSR1 FAM234A FANCD2 FAS GTF2I HAX1 HBS1L HLTF HM13 HMGN2 HMOX2 HNRNPC HNRNPU HSPB1 IKBKG ILF2 ITGA11 ITGB4 MCAM MIOS MRE11 NR3C1 PABPN1 PBRM1 PDGFRB PML PRKDC PSMD7 RAB14 RAB21 RAB5C RAB7A RAD18 RAD50 RALY RASA3 RNMT RP2 RPL15 RPL7A RPN2 RPS15A RPS8 RPSA RRAS2 RUFY1 SCAMP3 SERBP1 SLC12A2 SLC39A6 SLC39A7 SLC7A5 SND1 SPTLC1 STAM2 STK11IP SUMO1 SUMO2 SYAP1 TAP1 TAP2 TDP2 THEM6 TMX3 TNFRSF10A TOM1L2 TPM2 TPM4 TRPC4AP TXNDC17 UBA3 UBL7 UHRF1 USP16 USP25 USP5 VAMP8 VAT1 VPS35 YWHAZ ZPR1

Column: NIHMS1601273-supplement-1601273_Supp_Tab1-5.xlsx-Table2-ProteinBasedData-GeneID
Genes (120): ABCC5 ABCD1 ABCD3 ADCY9 ALCAM ANP32A ARIH2 ARL8A ASMTL ASNS ATP2B4 ATP2C1 BABAM1 CANX CASK CAVIN3 CDK6 CLCC1 CLPTM1 CNNM3 CPNE3 CS CSE1L CUL4A CUL5 CXADR CYP51A1 DNAJA1 DYNC1H1 EGFR EIF4A3 EPHA2 EPHA7 EPHB4 EWSR1 FAM234A FAM50A FANCD2 FAS GTF2I HAX1 HBS1L HLTF HM13 HMGN2 HMOX2 HNRNPC HNRNPU HSPA1B HSPB1 IKBKG ILF2 ITGA11 ITGB4 MCAM MIOS MRE11 NR3C1 PABPN1 PBRM1 PDGFRB PGAM1 PML PRKDC PSMD7 RAB14 RAB1A RAB21 RAB5C RAB7A RAD18 RAD50 RALY RASA3 RNMT RP2 RPL15 RPL7A RPN2 RPS15A RPS8 RPSA RRAS2 RUFY1 SCAMP3 SERBP1 SLC12A2 SLC39A6 SLC39A7 SLC7A5 SND1 SPTLC1 STAM2 STK11IP SUMO1 SUMO2 SYAP1 TAP1 TAP2 TARS1 TDP2 THEM6 TMX3 TNFRSF10A TOM1L2 TPM2 TPM4 TRPC4AP TXNDC17 UBA3 UBL7 UHRF1 USP16 USP25 USP5 VAMP8 VAT1 VPS35 YWHAZ ZPR1

Column: NIHMS1601273-supplement-1601273_Supp_Tab1-5.xlsx-Table2-PeptideBasedData-Gene_Name
Genes (115): ABCC5 ABCD3 ADCY9 ALCAM ANP32A ARIH2 ARL8A ASMTL ASNS ATP2B4 ATP2C1 BABAM1 CANX CASK CAVIN3 CDK6 CLCC1 CLPTM1 CNNM3 CPNE3 CS CSE1L CUL4A CUL5 CXADR CYP51A1 DNAJA1 DYNC1H1 EGFR EPHA2 EPHA7 EPHB4 EWSR1 FAM234A FANCD2 FAS GTF2I HAX1 HBS1L HLTF HM13 HMGN2 HMOX2 HNRNPC HNRNPU HSPB1 IKBKG ILF2 ITGA11 ITGB4 MCAM MIOS MRE11 NR3C1 PABPN1 PBRM1 PDGFRB PML PRKDC PSMD7 RAB14 RAB1A RAB21 RAB5C RAB7A RAD18 RAD50 RALY RASA3 RNMT RP2 RPL15 RPL7A RPN2 RPS15A RPS8 RPSA RRAS2 RUFY1 SCAMP3 SERBP1 SLC12A2 SLC39A6 SLC39A7 SLC7A5 SND1 SPTLC1 STAM2 STK11IP SUMO1 SUMO2 SYAP1 TAP1 TAP2 TARS1 TDP2 THEM6 TMX3 TNFRSF10A TOM1L2 TPM2 TPM4 TRPC4AP TXNDC17 UBA3 UBL7 UHRF1 USP16 USP25 USP5 VAMP8 VAT1 VPS35 YWHAZ ZPR1

Column: NIHMS1601273-supplement-1601273_Supp_Tab1-5.xlsx-Table5-RBRID_hnRNPC_interactome-Gene
Genes (580): ACIN1 ACTA2 ACTB ACTBL2 ACTN1 ACTN2 ACTN4 ADAR ADD1 ADNP AHNAK AHNAK2 AHSG AKAP8 AKAP8L ALB ALDOA ALYREF ANO2 APOBEC3B ASXL1 ATP5F1A ATP5F1B ATP5F1C ATP8A1 BAG5 BANF1 BCAS2 BCLAF1 BRIX1 BUD31 C11orf98 CALU CAPZA1 CAPZB CASP10 CAVIN1 CBX3 CBX5 CC2D2B CCAR2 CCDC80 CD163 CD2BP2 CDC5L CDK2 CDKN2A CDKN2AIP CDSN CELF1 CHADL CHD4 CHERP CHTOP CIRBP CKAP4 CLTC CNBP COL1A1 COL6A6 CPS1 CPSF1 CPSF2 CPSF4 CPSF6 CPSF7 CSNK2B CSRP1 CSTF1 CSTF2 CSTF3 CTCF DAP3 DAZAP1 DBN1 DCD DDX1 DDX17 DDX21 DDX23 DDX24 DDX39A DDX39B DDX3X DDX5 DDX50 DDX54 DDX56 DHX15 DHX30 DHX9 DKC1 DNAH17 DNAJA1 DNAJA3 DROSHA DSC1 DSG1 DSP DUSP11 DYNLL1 EBNA1BP2 EEF1A1 EEF2 EFTUD2 EIF4A3 EIF5A ELAVL1 ELAVL4 EMD ENO1 EPPK1 ERH EWSR1 FAM120A FAU FBL FIP1L1 FLG FLG2 FLNA FLNB FMN2 FTCD FUBP1 FUBP3 FUS FYTTD1 G3BP2 GADD45GIP1 GALNT11 GANAB GAPDH GAR1 GART GLUD1 GNL3 GRN GRWD1 GYS2 H1-2 H1-4 H1-5 H2AC20 H2AC21 H2AC25 H2AX H2AZ2 H2BC12 H2BC21 H2BC5 HADHB HNRNPA0 HNRNPA1 HNRNPA2B1 HNRNPA3 HNRNPAB HNRNPC HNRNPD HNRNPDL HNRNPF HNRNPH1 HNRNPH2 HNRNPH3 HNRNPK HNRNPL HNRNPLL HNRNPM HNRNPR HNRNPU HNRNPUL1 HNRNPUL2 HRNR HSP90AB1 HSPA1B HSPA5 HSPA8 HSPA9 HSPB1 HSPD1 HTRA3 IK ILF2 ILF3 IMPDH2 IQGAP1 ITGA3 ITGAV ITGB1 JUP KHDRBS1 KHDRBS3 KHSRP KIF5C KPNA1 KPNA2 KPNA3 KPNA6 KPRP KRT1 KRT10 KRT14 KRT17 KRT18 KRT19 KRT2 KRT5 KRT6B KRT7 KRT71 KRT78 KRT79 KRT8 KRT9 LDHA LEO1 LGMN LMNA LMNB1 LRPPRC LRRC4B LUC7L2 LUC7L3 MACROH2A1 MACROH2A2 MAGOH MASP2 MATR3 MBNL1 MCM7 MEPCE MFAP1 MISP MLF2 MOV10 MPRIP MRPL10 MRPL11 MRPL12 MRPL13 MRPL15 MRPL16 MRPL17 MRPL18 MRPL19 MRPL2 MRPL20 MRPL21 MRPL22 MRPL23 MRPL24 MRPL27 MRPL28 MRPL3 MRPL30 MRPL37 MRPL38 MRPL39 MRPL4 MRPL41 MRPL43 MRPL44 MRPL45 MRPL47 MRPL49 MRPL50 MRPL51 MRPL52 MRPL57 MRPL58 MRPL9 MRPS10 MRPS12 MRPS14 MRPS15 MRPS16 MRPS17 MRPS18A MRPS18B MRPS18C MRPS2 MRPS21 MRPS22 MRPS23 MRPS25 MRPS26 MRPS27 MRPS28 MRPS31 MRPS34 MRPS35 MRPS5 MRPS6 MRPS7 MRPS9 MSI2 MTREX MTUS1 MYH10 MYH9 MYL12B MYL6 MYL9 MYO1C NAA16 NAT10 NCBP1 NCBP2 NCOA5 NEXN NHP2 NIPSNAP2 NKRF NLRC5 NME1 NOL6 NOLC1 NONO NOP10 NOP16 NOP56 NOP58 NPM1 NSUN2 NUCLEOLIN NUDT21 NUMA1 OBP2A PABPC1 PABPN1 PALLD PARP1 PATJ PCBP1 PCBP2 PES1 PGAM5 PHB2 PHF5A PHRF1 PIP PKM PLEC PLRG1 PLS3 PNN POLDIP3 POLR2E POTEE PPHLN1 PPIA PPIG PPIL1 PPP1CA PPP1CB PRDX1 PRKDC PRP4K PRPF19 PRPF3 PRPF4 PRPF40A PRPF6 PRPF8 PRSS1 PSIP1 PSPC1 PTBP1 PTBP3 PTCD3 PTGFRN PXK RAB3GAP1 RACK1 RALY RAVER1 RBBP7 RBFOX2 RBM12B RBM14 RBM15 RBM17 RBM22 RBM25 RBM3 RBM39 RBM4 RBM45 RBM5 RBM6 RBM8A RBMX RBMXL1 RNPS1 RPF2 RPL10 RPL10A RPL11 RPL12 RPL13 RPL13A RPL14 RPL15 RPL17 RPL18 RPL18A RPL19 RPL21 RPL22 RPL23 RPL23A RPL24 RPL26 RPL27 RPL27A RPL28 RPL29 RPL3 RPL30 RPL31 RPL32 RPL34 RPL35 RPL35A RPL36 RPL36A RPL36AL RPL37 RPL37A RPL38 RPL39 RPL4 RPL5 RPL6 RPL7 RPL7A RPL8 RPLP2 RPS10 RPS11 RPS13 RPS14 RPS15 RPS15A RPS16 RPS17 RPS18 RPS19 RPS2 RPS21 RPS23 RPS24 RPS25 RPS26 RPS27 RPS27A RPS28 RPS29 RPS3 RPS3A RPS4X RPS5 RPS6 RPS7 RPS8 RPS9 RRS1 RSL1D1 RTCB RTEL1 RTRAF SAFB SAFB2 SAP18 SAP30BP SART1 SCAF11 SDC2 SERBP1 SET SF1 SF3A2 SF3A3 SF3B1 SF3B2 SF3B3 SF3B4 SF3B5 SF3B6 SFPQ SLC25A5 SLC3A2 SLIRP SLTM SMARCA5 SMTN SMU1 SNRNP200 SNRNP40 SNRNP70 SNRPB SNRPC SNRPD1 SNRPD2 SNRPD3 SNRPE SNRPF SNRPG SNW1 SON SPTAN1 SPTBN1 SRP9 SRRM1 SRRM2 SRRT SRSF1 SRSF10 SRSF2 SRSF3 SRSF4 SRSF5 SRSF6 SRSF7 SRSF9 SSRP1 STOM STRBP SUGP2 SUPT16H SYF2 SYNCRIP SYT16 TAF15 TARDBP THRAP3 TIA1 TIAL1 TKT TMOD3 TPM1 TRA2A TRA2B TRIM28 TRPC6 TSLIG3A TSLIG3B TSN TSPAN10 TTC21B TUBA1B TUBA4A TUBA4B TUBB TUBB4B TUBB8 TUFM U2AF1 U2AF2 U2SURP UBA52 VAMP5 VIM WDR17 WTAP XRCC5 XRCC6 XRN2 XTBD1 YBX1 YBX3 YLPM1 YTHDC1 ZC3H18 ZC3HAV1 ZFR ZNF311 ZNF326 ZNF638 ZNF66
